Gene lists read by software from the paper's tables and supplementary files (Rummagene). Names were converted to human gene symbols, whatever the organism studied; row order is not kept.

Genes (231): PDLIM3 SMAD4 SCN5A KCNE1 PLN CALM1 TNNC1 ACTA1 TMPO CACNB2 TBX20 EN1 NPPA TCAP MYH11 SLN LOX ILK MYLK SCN11A LAMA4 NOS3 DSC2 SGCB GLA SALL4 PHOX2A CBS FXN NUP155 LRRC10 KCNE3 PRKG1 SREBF2 GATA4 SCN8A GAA JAG1 DES DPP6 KCNA5 TRIM63 TGFB3 LDLR ZIC3 KCNE2 SLC25A4 SKI CAVIN4 GATAD1 NEXN CTF1 TLX3 SCN3B ACTN2 TNNI3 KRAS CACNA2D1 GJA1 FLNA KCNJ8 CRYAB GJA5 CHRM2 SMAD3 CALM2 ABCG5 LTBP2 FHL2 TNNT2 ANKRD1 KCNE5 FLNC KCND3 PSEN2 SCN10A COL5A2 DMD LAMP2 LDB3 PHOX2B SPRED1 SLMAP PRKAG2 DSP EYA4 DSG2 DMPK SDHA SLC6A4 PRKAR1A SNTA1 BAG3 TRPM4 SHOC2 RAF1 SCN9A CSRP3 JPH2 MYL4 RANGRF FHL1 KCNJ5 NOTCH1 HCN2 PITX2 GRK4 TGFBR1 ZHX3 APOB PCSK9 MYL2 FBN2 APOE NOS1AP GPIHBP1 ALMS1 EFEMP2 TGFB2 APOA4 HRAS HCN1 RYR2 LMNA DTNA AGL HSPB8 ACTA2 CACNA1I CASQ2 KCNE4 SCN1B MYOM1 MYO6 TBX3 APOC2 CBL MYH7 MIB1 CACNA1G ELN GRK5 SCN2B HADHA TMEM43 ZBTB17 NF1 MAP2K2 ANK2 LMF1 TBX5 NRAS PTPN11 MAP2K1 SELENON TGFBR3 VCL CACNA1C TGFBR2 KCNH2 EYA1 PLOD1 SCO2 DNAJC19 SGCG TP63 SGCD NODAL TTN SCN7A COX15 FKRP PKP2 CAV3 LPL SOS1 PLEKHM2 DOLK TRDN PRDM16 RBM20 FKTN LAMA2 HFE MYH6 NEBL COL5A1 CALM3 CDH2 FBN1 CALR3 GATA6 GRK3 SOS2 AKAP9 GPD1L CTNNA3 MED12 KLF10 KCNK3 MYBPC3 RIT1 CREB3L3 EMD CETP NKX2-5 COL3A1 CRELD1 MYOZ2 SLC2A10 MYPN MYL3 TXNRD2 TPM1 SLC8A1 SLC22A5 SCN4B GCKR MYLK2 KCNQ1 ACTC1 HCN4 JUP LDLRAP1 CACNA1H TTR ECE1 KCNJ2 ABCG8 BRAF APOA5
Column: Table_3.XLSX-Sheet1-ABCC9
Caption: Click here for additional data file

Paper: PMC5694161
